Paper: PMC11744925
Source: Rummagene, which extracts columns of genes from supplementary tables. Genes are given as human symbols even where the study used another organism, and not in the table's order.

Column: ECI-55-e14351.nxml-TABLE_1-Gene; ECI-55-e14351-s001.docx-2-Gene
Genes (7): CHPT1 CNR1 DAGLA FAAH MGLL NAAA NAPEPLD

Column: ECI-55-e14351-s002.docx-0-Gene
Genes (10): ACTB CHPT1 CNR1 DAGLA FAAH GAPDH MGLL NAAA NAPEPLD SDHA
